Gene lists read by software from the paper's tables and supplementary files (Rummagene). Names were converted to human gene symbols, whatever the organism studied; row order is not kept.

Genes (579): AASDHPPT ABCC8 ABCD4 ABHD11 ABHD14B ABHD4 ABRAXAS1 ACACA ACADSB ACAT1 ACOT11 ACSM6 ACTMAP ADAM28 ADAMTSL3 ADAP1 ADARB1 ADGRG4 ADRB2 ADRM1 AFDN AFTPH AGPAT1 AGTPBP1 AKAP1 AKAP13 AMIGO2 AMT ANKAR ANKRD18A ANKS3 AP1M1 APCDD1L APOB APOF APTX ARFIP1 ARHGAP18 ARHGAP22 ARHGAP36 ARPP19 ARPP21 ASCC3 ASIC3 ATF5 ATG10 ATOSB ATP4B ATP6V0D2 B3GALNT1 BABAM2 BBS1 BCKDK BCL2A1 BCL2L11 BEND7 BGN BORCS6 BRD9 BTBD3 BTG1 BTN1A1 C11orf52 C17orf107 C19orf18 C19orf25 C1S C4orf17 C8G C8orf44-SGK3 C8orf48 CABCOCO1 CACNA1A CACNG8 CADM1 CAPN1 CATSPERB CAV1 CAVIN1 CAVIN2 CCDC106 CCDC12 CCDC179 CCDC27 CCDC39 CCDC85C CCP110 CD164 CDH18 CDK5RAP1 CDKAL1 CDS1 CDV3 CEMIP2 CEP126 CEP20 CEP85L CEPT1 CFAP144 CFAP157 CFAP53 CHSY3 CIMAP1D CIMIP1 CINP CLBA1 CLECL1 CLPTM1L CNGA3 CNKSR1 CNOT7 COG1 COL14A1 COPB2 COPG2 COX15 COX6A1 CRIPTO CRLF3 CRYBA1 CST2 CSTF2T CYP11B1 CYSLTR1 CYYR1 DAZL DBI DBP DCAF13 DCDC1 DCP2 DCTN5 DCX DDAH1 DDX47 DEF6 DEFB119 DEFB132 DEGS1 DIAPH1 DIO2 DLL4 DMRTC1B DNAH3 DNAH7 DNAJB9 DNAJC7 DOK3 DPP9 DRC10 DSE DSG2 E2F7 EAF2 EBF4 EDAR EDARADD EFCAB13 EGF EIF2B5 EIF2D EMILIN2 ENPP2 ERAS ERG ESF1 EXD3 EXOSC7 EXPH5 FAF2 FAM174C FAM181A FAM25A FAM3B FBF1 FBXW9 FFAR1 FGF17 FGF23 FHIP1A FOXD3 FOXE1 G2E3 GAB3 GAGE12D GIMAP4 GIMAP7 GIT2 GJC3 GML GMNC GMNN GOLGA6L1 GP5 GPALPP1 GPAT2 GPIHBP1 GPNMB GPR155 GPR31 GPR84 GPRASP3 GPX2 GRIK5 GRIN2A GSTT1 H2BW1 HAUS5 HDGFL1 HDGFL3 HDIP1 HEPACAM HERC5 HEXA HLA-G HOXB8 HPR HPSE HSD17B4 HSPA1L ICAM4 IDH1 IFITM5 IFT27 IFT54 IFTAP IGFL1 IL25 IMP4 INPP5E IQCF5 IQGAP1 IRS1 ISL2 ISM2 IVL IZUMO1 IZUMO2 KANK4 KANSL3 KAT6B KCNN1 KHDC4 KIAA1958 KIF11 KIF2B KIR2DL3 KLHDC2 KLHL13 KLHL14 KLHL20 KLHL5 KLHL9 KLRC4 KLRF2 KRT25 KRT72 KRTAP23-1 KRTAP5-7 KRTAP8-1 KYNU LAMA1 LAT2 LCMT1 LCN12 LDLR LDOC1 LEP LGALS9B LIPJ LMAN1L LMO3 LMO4 LOXL2 LRATD2 LRRC27 LRTOMT LYSET MAEL MAGEE2 MAK16 MAP3K12 MAP3K5 MCM7 MDH2 MED13L MED17 MED23 MED24 MED28 MICAL3 MLF1 MMD MOK MORN2 MPHOSPH10 MPL MPRIP MRPL16 MRPL4 MRPL58 MTG1 MTMR11 MTX2 MVK MXD3 MYL12B MYO7A MYPN N4BP1 NBR1 NCAPD3 NCCRP1 NDRG4 NDUFB9 NECAP2 NEDD4 NEK3 NELL1 NFIA NKIRAS1 NKX3-2 NLRP5 NOXRED1 NR1H4 NT5C1A NTN5 NUDT11 NUS1 NXPE2 NXPH1 OBP2B OLFM4 OPN1MW OR10S1 OR11H4 OR13C8 OR1A2 OR1F1 OR2A2 OR2AK2 OR2L5 OR2T12 OR4A47 OR52A1 OR6C1 OR7A10 OTP P4HB PACS1 PADI4 PAFAH1B3 PAIP2B PAQR4 PASD1 PCDH11X PCDH7 PCGF6 PDE3A PDIA3 PDZD2 PEA15 PEX11B PEX3 PFN4 PGLYRP3 PICK1 PIK3R3 PITHD1 PKN3 PKP4 PLAGL2 PLD6 PLEKHB2 PLEKHM3 PLEKHO2 PNMA3 PNO1 PNOC POLE3 POLR1D POLR1E POLR2A POP1 POTEC POU2AF3 POU4F3 PPIAL4A PPP2R2A PRAMEF15 PRAMEF22 PRB2 PRDM14 PREB PRND PRR3 PRSS12 PRSS33 PRSS8 PSKH2 PTGFR PTPN1 PTPRA PTPRN2 PTTG1 PURA RAB28 RAB8B RABGGTA RALGDS RBP7 RCBTB1 RFPL4A RFTN1 RFX8 RHOXF2 RIOK3 RIT1 RNASE13 ROR1 ROS1 RPA2 RPH3AL RPL34 RPL36 RPN1 RPP25 RPP25L RPP30 RPS4Y1 RSPH6A RUNDC3A RYK SAMD7 SATB2 SCGB1D2 SDC1 SDSL SELENOO SEMA3C SESN1 SEZ6L2 SFT2D1 SGSH SGSM3 SH3RF3 SHISA3 SKI SKP1 SLC12A6 SLC16A10 SLC22A7 SLC23A1 SLC35G1 SLC41A1 SLC4A1AP SLITRK2 SLMAP SMAGP SMARCC2 SMOC1 SMPD2 SMPDL3B SNCA SNTA1 SNX19 SNX32 SOX18 SPATA32 SPMIP10 SPMIP9 SPRY4 SPTA1 SRM SRPK1 SRPRB SSMEM1 SSR1 SSTR3 STK10 STX11 STX1A TAF10 TAF1D TAF6 TARS2 TAS2R1 TBC1D22A TBX22 TCF19 TCN2 TEAD3 TECRL TEX35 TFB1M THBS3 TIGIT TIPE1 TKT TLCD5 TM6SF1 TM9SF3 TMEM191C TMEM219 TMEM31 TMEM70 TMEM82 TMEM9B TMTC2 TMTC4 TMUB1 TNFRSF4 TNS4 TP53INP1 TPT1 TPTE2 TRABD2A TRIM29 TRIM34 TRIR TRMT10B TRPC1 TSPY1 TTC22 TTF2 TUBB8 TYW3 U2SURP UBE2D3 UBE2E2 UBE2L6 UCHL1 UGT8 UHRF2 USF3 USP12 USP17L20 USP45 UST UTP20 UTP6 VASH2 VBP1 VIT VMO1 VNN2 VPS33B VXN WDFY2 WDR17 WDR36 WFDC12 WWC3 XPO7 YAP1 YARS1 YEATS2 YKT6 YPEL5 YTHDF1 YWHAG ZCCHC14 ZFP57 ZFX ZHX1 ZIK1 ZKSCAN1 ZNF177 ZNF222 ZNF304 ZNF394 ZNF467 ZNF480 ZNF773 ZNF791 ZNF805 ZP4 ZW10 ZZEF1
Column: supplementary_table_2_tkae050.xlsx-Sheet2-Unnamed_1

Paper: PMC12356372
